Source: Rummagene, which extracts columns of genes from supplementary tables. Genes are given as human symbols even where the study used another organism, and not in the table's order.

Genes (70): ADAMTSL4, AGR2, ANLN, BEST1, CALB2, CD24, CD244, CDK1, CDKN3, CEBPD, CSTB, CYP1B1, DBI, DDIT3, DIO2, DLGAP5, ELF3, EMP1, ERP44, FN1, FOS, FSTL1, FXYD3, GNAQ, H4C3, HMGA1, HMGB2, HMMR, HSPA5, ID4, IGFBP3, IGFBP5, INHBA, KRT13, KRT17, KRT7, LAMA5, LCN2, MALT1, MKI67, MUC20, MYL6, NPC2, NUPR1, NUSAP1, PBK, PLAAT4, PLAT, PLD3, PRR11, RPS27, S100A2, S100A4, S100P, SCD, SERPINE1, SLC3A2, SLC7A5, SMC4, SOX4, STC2, TACSTD2, TFPI2, TGM2, TOP2A, TPM1, TPX2, TRIB3, TSPAN1, TYMS
Column: mmc2.xlsx-Table_S1-Unnamed_1

Genes (60): ATP5MC3, ATP5ME, ATP5MJ, ATXN2L, C1orf122, CALU, CAMK2G, CAMK2N1, CBX3, CDC37, CEP20, CFDP1, CRCP, EBPL, EIF4EBP2, EPS8L2, ESRP1, ETFB, GPI, GRHL2, GRSF1, GTF3C6, HDLBP, HINT2, HM13, HMGB2, IL23A, KDM5A, LSR, MKNK2, NAXE, NOL8, OPTN, PAF1, PGD, PHF14, PLPP2, PPAT, PTGES3, RSF1, RTN4, RTRAF, SKP2, SMARCA5, SMARCC1, SMIM20, SVIP, TAF7, TMA7, TMCO1, TMED9, TMX1, TOMM70, TPD52, TPD52L1, TPD52L2, TXNDC17, UBE2E1, USP40, VOPP1
Column: mmc3.xlsx-Table_S2-Table_S2_231_DNB_genes_were_identified_by_DNB_methods

Genes (59): ADISSP, AUP1, CDC25B, CDK2AP2, CHCHD2, CTDSPL, DNAJC15, EIF5B, ELOB, FAM111A, FOSL1, GAS6, GATAD1, GPX4, GTF3C1, H1-0, HEXIM1, HMOX2, IFITM3, ITGB5, ITPR3, LY6E, MAF1, MFAP1, MIEN1, MLH1, MRFAP1, MRFAP1L1, MSMO1, NAA20, NIPSNAP1, NSRP1, NUCKS1, NUFIP2, OS9, OSGIN2, PABPC1, PTPMT1, PTPRK, RPAIN, RUVBL2, SEH1L, SELENOK, SHISA5, SLC25A3, SLC39A1, SOCS3, SREK1, SWI5, TFDP2, TLK1, TMSB4X, TOMM7, TRAF3, TXN, UBXN4, USF2, ZC3H15, ZMAT2
Column: mmc3.xlsx-Table_S2-Unnamed_1

Genes (60): AAMP, ABCE1, ALDH7A1, ATP5F1E, CAPN12, CAPNS1, CCT8, CIAO1, COPS2, DBI, DDA1, DENR, EIF3G, EIF4E, FAM3C, GGPS1, GLRX3, GNAS, GPX3, HMGA1, HMGN1, INTS13, IPO7, KDELR2, LGALS3BP, MAGED2, MAP3K20, MAPK12, MCRIP2, MESD, METTL26, NOP56, NUCB1, ORAI2, PAK1IP1, PDCD6, PGP, POLE3, PRELID3B, PRXL2A, RNPEP, RRP15, RWDD1, SELENOH, SELENOW, SENP6, SEPHS2, SMC5, SPG7, SRGN, STARD10, STARD7, TCF7L2, TLE3, UTP11, VGLL1, WDR43, WDR82, XPA, XRCC6
Column: mmc3.xlsx-Table_S2-Unnamed_2

Genes (50): ADAM9, AGFG1, AIFM1, ALCAM, AP2S1, BIK, BLVRB, C2orf15, CD163L1, CD63, COPB2, CTSB, DFFA, DIABLO, EZH2, FUCA2, GADD45GIP1, GPATCH2L, HCFC1R1, ITGA3, ITGB1, ITGB4, KLHDC3, KPNB1, LAMB3, MLPH, MYADM, NDUFAF8, NENF, NSUN2, PRNP, RAB11FIP1, RABEP1, RANGAP1, SCAMP2, SHTN1, SMC2, SP3, STAT3, STX16, STX4, SYNGR2, SYPL1, TMA16, TRMT6, TXNDC9, VAMP8, VPS41, VTI1B, YIF1A
Column: mmc3.xlsx-Table_S2-Unnamed_3

Genes (16): C1orf122, EIF3G, GGPS1, GPI, ITGB1, MFAP1, NIPSNAP1, PDCD6, RANGAP1, RPAIN, RRP15, SENP6, TMA7, TRAF3, VAMP8, XRCC6
Column: mmc4.xlsx-Table_S3-Unnamed_1; mmc4.xlsx-Table_S3-Unnamed_2

Genes (461): ABCA1, ABCC2, ABCC5, ABCE1, ABCG2, ABI2, ACAT2, ACSL3, ACSL4, ACTB, ACTN1, ACTR1A, ADAMTS12, AFF1, AGFG1, AIFM1, AJUBA, AKR1B10, AKT1, AKT3, ALYREF, ANLN, ANXA5, AP2S1, AQR, ARHGAP35, ARID5B, ASPM, ATAD2, ATXN2L, AUP1, AURKB, AXL, BANF1, BATF, BCAR1, BIRC5, BLVRB, BRIX1, BUB3, BUD31, BZW1, C1QBP, C3, CALM3, CAMK2G, CBX1, CBX5, CCDC59, CCNA2, CCNB1, CCNB2, CCND1, CCT5, CCT6A, CCT7, CCT8, CD55, CD63, CD74, CD82, CDC20, CDC25B, CDC37, CDC6, CDH2, CDKN2B, CDKN3, CENPF, CENPW, CEP55, CFL1, CKAP5, CKS2, CLSPN, COL4A5, COPS2, CORO1C, CRCP, CRKL, CSE1L, CSNK1E, CSTB, CTBP2, CTSZ, CTTN, CYBRD1, CYC1, CYCS, DAB2, DBI, DDX10, DDX18, DDX21, DEK, DENR, DEPDC1, DIAPH1, DIAPH3, DIO2, DKK1, DLG1, DLGAP5, DNAJC10, DNAJC15, DNMT1, EDN1, EEF1A2, EGLN3, EIF1, EIF1AX, EIF3B, EIF3G, EIF3I, EIF3J, EIF4B, EIF4E, EIF4EBP1, EIF4G2, EIF5A, EIF5B, ENO1, EPAS1, EPN1, ERH, EZH2, FANCI, FBL, FDFT1, FDPS, FECH, FEN1, FERMT2, FGFBP1, FGFR1, FKBP4, FLNC, FOSL1, FOSL2, FOXM1, FRMD6, FSCN1, FUS, FYN, GADD45A, GADD45B, GBP1, GCLM, GLO1, GLRX3, GNAS, GNG12, GPX3, GPX4, GRB2, GRSF1, GSPT1, GSTK1, GSTM4, GTF3C1, GTF3C6, HDLBP, HELLS, HIF1A, HJURP, HMGA1, HMGB1, HMGB2, HMGCS1, HMGN2, HMMR, HMOX2, HNRNPA2B1, HNRNPAB, HNRNPD, HNRNPH1, HNRNPH3, HPRT1, HRAS, HSPA8, HSPA9, HSPB1, HSPB8, HSPD1, HSPE1, HSPH1, HTT, ICAM1, IDI1, IFITM3, IGF2R, IGFBP7, IL27RA, IL32, INSIG1, IPO7, IRF1, ITGA2, ITGA3, ITGA6, ITGAV, ITGB1, ITPR3, KDM5A, KHSRP, KIF23, KIF4A, KLF5, KPNB1, KRT5, LACTB, LAMP2, LBR, LCN2, LDHA, LDLR, LGALS1, LGALS3, LIMA1, LMNB1, LMNB2, LOXL2, LSM3, LSM4, LSM5, LYAR, MAF1, MAFK, MAGOHB, MAL2, MAP2K1, MAPK1, MAPK9, MAT2A, MBNL1, MBOAT2, MCAM, MCM2, MCM3, MCM7, MFF, MKI67, MKNK2, MLH1, MNS1, MRFAP1, MRPL1, MRPS10, MT1E, MT2A, MTHFD2, MUC1, MVD, MXI1, MYBL2, MYH9, MYL12A, NAA15, NAA20, NAA50, NCAPG, NCAPG2, NCF2, NDC80, NDST1, NDUFAF2, NEK2, NFKBIA, NFKBIZ, NIPSNAP1, NME1, NOLC1, NOP56, NOPCHAP1, NQO1, NR3C1, NRAS, NSUN2, NT5E, NUCLEOLIN, NUDC, NUPR1, NUSAP1, NXN, ODC1, OLA1, OS9, PA2G4, PABPC1, PAK1, PAK1IP1, PAK4, PARP1, PARVB, PCNA, PCSK9, PDCD5, PDGFB, PDIA6, PDLIM7, PDPK1, PFN1, PGAM1, PHF20, PHGDH, PIK3CB, PLCG1, PLOD2, PODXL, POLE4, POLR2G, PPA1, PPIF, PPM1G, PPP1CA, PRC1, PRKCA, PRKCG, PRKDC, PRNP, PSMA3, PSMA4, PSMB3, PSMB7, PSMC4, PSMD1, PSMD13, PSMD14, PSMD2, PTGES3, PTK2, PTP4A1, PTPN11, PTTG1, QPRT, RAC1, RAD21, RAD51AP1, RAF1, RAN, RANBP1, RANGAP1, RASGRF1, RBBP8, RBM22, RFC4, RHOA, RNASEH2B, ROCK2, RPA3, RPL39L, RPS5, RRM1, RRM2, RSL1D1, RUVBL2, S100A4, SCAMP2, SCNN1A, SCPEP1, SDHB, SEC61G, SEH1L, SENP6, SEPHS2, SETD2, SFN, SGK1, SH3KBP1, SKP2, SLC16A4, SLC1A5, SLC3A2, SLC7A11, SLC7A5, SMARCA5, SMARCC1, SMC2, SMC4, SMS, SMYD2, SNAI2, SNRPB, SNRPD1, SNRPD3, SNRPF, SOD1, SPARC, SPDL1, SPG7, SQLE, SRSF2, SSRP1, STAT2, STAT3, STMN1, STUB1, STX16, SUPT16H, TACC3, TAF7, TAGLN, TAX1BP1, TBCA, TCEA1, TCOF1, TEAD1, TFAM, TFPI2, TGFB2, THBS1, TIMM10, TLE3, TMPO, TMX1, TOMM7, TOP2A, TPD52, TPD52L2, TPM4, TPX2, TRA2B, TRAF3, TRIP13, TRMT6, TUBA1B, TUBA1C, TUBA4A, TUBB2A, TUBB4B, TUBB6, TXN, TYMS, UBE2C, UBE2E1, UBE2E3, UBE2K, UBP1, UBTF, UCHL1, UPF3A, USF2, USP1, USP14, VAMP8, VAV1, VCL, VLDLR, VPS36, WDR43, XPOT, XRCC2, XRCC5, XRCC6, YKT6, ZC3H15, ZFR, ZMAT2, ZRANB1, ZWINT, ZYX
Column: mmc5.xlsx-Table_S4-Table_S4_Expression_data_of_DNB_and_DNB-neighboring_genes_with_flip-flop_changes_in_different_states

Genes (48): CLOCK, CTCFL, FIGLA, GATA1, GATA4, GSC, GSC2, HSF2, HSF4, IKZF1, IRF1, KLF15, KLF17, MAX, MEIS1, MLX, MNT, MYC, MYCN, NFIC, NPAS2, NPAS4, PBX2, PKNOX1, PLAG1, PRDM1, PRDM14, SP5, SPI1, SPIB, STAT2, TEAD1, TEAD2, TEAD4, TFAP2B, TFAP2C, TFAP4, USF2, ZBTB26, ZIC2, ZIC3, ZIM3, ZNF211, ZNF423, ZNF454, ZNF530, ZNF610, ZNF692
Column: mmc6.xlsx-Table_S5-Table_S5_UCSC_and_Genecards_have_been_utilized_to_predict_upstream_transcription_factors_potentially_regulating_ITGB1

Genes (131): AHR, ARID1B, ARID4B, ATF1, ATF2, ATF3, ATF4, ATF7, BCL6, BCL6B, BCOR, BHLHE40, CEBPA, CEBPB, CEBPG, CHD1, CREB1, CREM, CTBP1, DPF2, DRAP1, ELK1, EP300, EP400, ERF, ETS1, FOS, FOSL2, FOXA2, GATAD2A, GLIS1, GLIS2, GMEB1, HDAC1, HES1, HIC1, HMBOX1, IKZF1, IKZF5, INSM2, IRF2, JUN, JUND, KDM3A, KLF1, KLF16, KLF17, KLF8, MAFF, MAFK, MAX, MAZ, MNT, MTA1, MTA3, MYC, NFE2L2, NFIL3, NR2F6, NRF1, OSR2, PATZ1, PHF8, PKNOX1, POLR2A, PRDM1, RAD21, RB1, RBFOX2, REST, RNF2, RXRA, RXRB, SAP130, SIN3A, SMAD4, SMARCA4, SMARCE1, SMC3, SOX13, SOX5, SP1, SP2, SP7, SPI1, STAT3, TAF1, TBP, TCF7L2, TFDP1, TSHZ1, UBTF, WT1, XRCC5, YY1, ZBTB11, ZBTB17, ZBTB20, ZBTB26, ZBTB33, ZBTB44, ZBTB48, ZBTB7A, ZBTB8A, ZEB2, ZFP37, ZFP69B, ZGPAT, ZIC2, ZMYM3, ZNF189, ZNF217, ZNF24, ZNF324, ZNF335, ZNF362, ZNF366, ZNF423, ZNF48, ZNF501, ZNF561, ZNF585B, ZNF600, ZNF629, ZNF639, ZNF692, ZNF843, ZSCAN21, ZSCAN4, ZSCAN9, ZXDB
Column: mmc6.xlsx-Table_S5-Unnamed_1

Genes (295): AFF1, AHR, ARID1B, ARID4B, ARNT, ATF1, ATF2, ATF3, ATF4, ATF7, BACH1, BATF, BCL11A, BCL11B, BCL6, BCOR, BHLHE40, BRD9, CAVIN1, CBFA2T2, CBFA2T3, CBX3, CC2D1A, CEBPA, CEBPB, CEBPG, CHAMP1, CHD1, CREB1, CREM, CTBP1, CTCF, CUX1, DACH1, DMAP1, DNMT3B, DPF2, E2F1, EBF1, EED, EGR1, EGR2, EHMT2, ELF1, ELF3, ELF4, ELK1, EP300, EP400, ERF, ESRRA, ETS1, ETV4, ETV6, FEZF1, FOS, FOSL2, FOXA1, FOXA2, FOXA3, FOXK2, FOXM1, FOXP1, FUS, GABPA, GABPB1, GATA3, GATAD1, GATAD2A, GATAD2B, GLIS1, GLIS2, GMEB1, GTF2F1, HBP1, HCFC1, HDAC1, HDAC2, HES1, HLF, HMBOX1, HMG20A, HMG20B, HNF4A, HOMEZ, IKZF1, IKZF2, IKZF5, INSM2, IRF2, IRF4, IRF9, JUNB, JUND, KAT7, KAT8, KDM1A, KDM3A, KDM4B, KLF1, KLF10, KLF16, KLF17, KLF6, KLF8, KLF9, KMT2B, L3MBTL2, LEF1, MAX, MAZ, MBD2, MEIS2, MGA, MIER3, MLLT1, MNT, MTA1, MTA2, MTA3, MXD3, MYNN, MZF1, NANOG, NBN, NCOA1, NCOA2, NCOA6, NCOR1, NFIC, NFIL3, NFKBIZ, NFRKB, NKRF, NONO, NR2C1, NR2F1, NR2F2, NR2F6, NRF1, OSR2, PATZ1, PAX5, PHF20, PHF21A, PHF8, PKNOX1, PML, POLR2A, POLR2B, PPARG, PRDM1, PRDM10, PRDM6, PTBP1, RAD21, RAD51, RARA, RB1, RBFOX2, RBM22, RBM39, RBPJ, RCOR1, RCOR2, RELB, RERE, REST, RLF, RNF2, RUNX3, RXRA, RXRB, SAFB, SAP130, SCRT1, SCRT2, SIN3A, SIN3B, SKI, SKIL, SMAD4, SMAD5, SMARCA4, SMARCE1, SOX13, SOX5, SOX6, SP1, SP2, SP3, SP5, SP7, SPI1, SREBF2, SRF, STAT5A, SUPT5H, TAF1, TAF9B, TAL1, TARDBP, TBL1XR1, TBP, TCF12, TCF7, TCF7L2, TEAD1, TEAD2, TEAD3, TEAD4, TFAP4, TFDP1, TFE3, TGIF2, THAP11, THRB, TOE1, TRIM22, TRIM24, TRIM25, TRIM28, UBTF, USF1, USF2, WT1, XRCC5, YY1, ZBED1, ZBTB1, ZBTB11, ZBTB12, ZBTB17, ZBTB2, ZBTB20, ZBTB21, ZBTB25, ZBTB26, ZBTB33, ZBTB40, ZBTB48, ZBTB8A, ZC3H11A, ZEB2, ZFHX2, ZFP37, ZFP64, ZFP69B, ZFP91, ZFX, ZGPAT, ZIC2, ZMYM3, ZNF121, ZNF133, ZNF174, ZNF189, ZNF19, ZNF2, ZNF217, ZNF24, ZNF318, ZNF324, ZNF341, ZNF362, ZNF366, ZNF384, ZNF398, ZNF423, ZNF444, ZNF48, ZNF501, ZNF511, ZNF518A, ZNF558, ZNF561, ZNF580, ZNF592, ZNF600, ZNF610, ZNF623, ZNF629, ZNF639, ZNF644, ZNF660, ZNF687, ZNF692, ZNF792, ZNF843, ZSCAN16, ZSCAN29, ZSCAN5A, ZSCAN5C, ZSCAN9, ZXDB
Column: mmc6.xlsx-Table_S5-Unnamed_2

Paper: PMC12179664
